Source: Rummagene, which extracts columns of genes from supplementary tables. Genes are given as human symbols even where the study used another organism, and not in the table's order.

Genes (30): DDIT4 SPARC CDH1 SCD GADD45A RASGRP1 CCNE2 PDGFRA NR3C1 BCL6 ATF2 FN1 DDIT3 CD24 TWIST1 S1PR3 CEBPB PAPPA CCND2 GMNN CXCR4 COL1A1 FASN VAV3 IGFBP5 INHBA CDKN1C KITLG SKP2 MMP3
Column: 1479-5876-12-59.nxml--Genes
Caption: Genes implicated in cellular movement, adherence, migration and invasion were identified using IPA (Table **2**)  Lists of differentially regulated genes modified for each cell line as retrieved by IPA network analysisOVCAR3Adhesion, invasion and migrationTWISTZEBCDH1Hyaluronan Synthase 3FN1ProliferationCEBPBCCND2CDKN1CBCL6RASGRP1CCNE2GMNNSKP2SPARCChemoresistanceGADD45ADDIT3NR3C1ATF2SKOV3CXCR4MMP3Serpine1PAPP-ACD24VAV3INHBAIGFBP5COL1A1PDGFRAS1PR3KITLGSCDFASNDDIT4

Genes (289): CDC25C RBM12 RSAD2 INHBA MKLN1 SKP2 FGD6 DNM3 ZC3H7A TRIM2 SLC67A1 DDIT4 IFI6 MTHFD2 PSAT1 APBB2 MCM6 RAB6B IFIT2 TFEB GRB10 PMAIP1 TRIB3 NETO2 NSD3 MMD RBM3 TES CDC37L1 CSTF3 ZNF222 VEGFA GULP1 PELI1 ATXN7 MOSPD2 FN1 ATF2 GLRX2 KLF4 FRY DUSP5 BCL2L13 TUBA4A ZMYM2 PLCB1 BAZ2B TCEA1 CTBS BTG1 KLF9 ADI1 CEBPB MCM3 COL3A1 CBX4 NASP JMJD1C IFITM1 NFE2L1 R3HDM2 WAC MXI1 PHGDH KLHL24 HNRNPDL PCNA DNAJA1 MOSPD1 SNTB1 ARID4A NR3C1 SPARC SP100 ANK2 CCT6A INHBE SENP6 RBM14 RRM2 CDH1 CD55 HERPUD1 VAMP4 PPP3CA SLC7A11 COL1A2 RPS6KA2 HNF4G USP1 MAP1LC3B COG5 TNFRSF10B SLC1A5 UBR5 PRKACB TXNIP TSC22D3 IRS2 RHOF OPTN OGT PPP1R15A ZCCHC8 PCK2 EIF4EBP1 CARS1 HLF NBR1 TANK TNKS AARS1 TTBK2 SLC3A2 COL6A3 DNAJB14 ZFAND1 COL11A1 IL18 GATAD1 HIP1 BCL6 RIT1 GOLPH3L GFPT1 GMNN MAP3K8 POSTN SSPN ATF3 NID1 DNAJC6 DDIT3 FAM131A HSP90AA1 OAS1 PNRC1 SYNCRIP TK1 DKK3 HSPE1 CDKN1C TRIM29 GEMIN6 SOS2 MCM5 DTL DIAPH2 COL1A1 GNAI1 CCPG1 GOT1 WIPI1 TBC1D9 SHMT2 VLDLR IFI44L GGPS1 USP25 SNX16 FBXO42 ISG20 PDCD4 TOX3 TMEM41B TNFSF9 CHD2 PACSIN2 PHLDA1 MAT2A BIRC3 FYN KDM7A SFPQ WARS1 PPM1A BEX4 STK17B MXD1 ADGRG6 ZMYM5 SLC33A1 CCNE2 LPIN1 KRCC1 OAS2 TRIM36 RUNDC3B DNMT3B AOPEP HSPA8 LARP6 WDR41 MBNL2 YPEL5 CLGN ARG2 SELENOP MCM4 TWIST1 MCM10 ULBP2 CCND2 TTC33 LRRC49 FEN1 CALCOCO2 NR2C2 CHIC2 RBM8A ETNK1 LEPR RB1CC1 RIGI HECA RASGRP1 FZD7 MID1IP1 KLF3 SAT1 OCLN GTF2H1 MAP4K3 ZNF148 NT5DC2 CCL5 TMEM135 MOCOS CEBPG GADD45A PTCH1 ZEB1 IER3 CHAC1 GDF15 HKDC1 DNAJB9 H1-0 TARS1 ANKRA2 ADGRG1 SNX24 DHFR LYST IFRD1 YARS1 ISG15 CDS1 GINS2 FRMD4A CTH UPP1 HOXA1 MCM7 CLCN3 HBP1 SCN7A TAOK3 TXNRD1 TIPIN MEF2A NIBAN1 ZNF451 KIF21B SLC38A2 OGA RRS1 XBP1 BDNF GREM1 CLIP4 PHACTR2 IFI27 MED13L GEM NFIL3 MARF1 CAV2 BLVRB RNASE4 LUC7L TUBB2B ASNS HERC5 ALDH6A1 RHOB MTO1 IMP3 CLIC4
Column: 1479-5876-12-59-S2.xlsx-ovcar_genes-Gene_Name
Caption: precalculated by TCGA. We calculated Pearson’s correlation coefficients and associated p-values (implemented in Matlab R**2**)  Additional file 2Transcriptomic modification of SKOV3 and OVCAR3 after co-culture with MSCs  Click here for file

Genes (143): GUCY1B1 STC1 PARD6B MAL MGP COL6A3 TNC PNPLA3 CTH CYBRD1 LDLR GPNMB PDGFRA ADGRF1 RAB40B ACTA2 ACAT2 SCD NSDHL CLDN10 STEAP1 COL8A1 FGFR2 TGFBI LPIN1 FAM117A CEMIP GREM1 INHBA PDK4 SERPINE1 BTG2 SORBS2 HSD11B1 B3GALT5 SPARC SPC25 KCNK15 VAV3 VSNL1 DKK1 AACS CCL2 MPPED2 GLDC ABCD3 SREBF1 HMGCR COL1A2 SLC29A2 ALDH6A1 UCP2 GLIPR1 ABLIM1 PI3 RAB26 DDIT4 FST ALDH3A1 MMP3 KRT14 CXCL6 CDH1 FAP PPARGC1A ERG28 HLA-DMA PSG4 CFI CLIC3 SQLE FASN MAP1LC3C FOLR1 TMEM97 DCN CITED2 ARID5B SLCO4C1 MVD PAPPA HS3ST3A1 ADAMTS5 TRIM2 NEBL ALDOC RBP1 KITLG HMGCS1 IL33 RGS4 TSC22D3 TNFAIP6 MPZL2 INSIG1 CXCR4 PPL HSPA2 DHRS3 COL3A1 ANXA9 TROAP LSS FN1 MTHFR TSPAN8 NID1 PDZK1 SUSD4 PSG5 VCAM1 UPK3B CBS COL1A1 SCIN IDI1 ACSL1 SFRP4 THBS2 KRT5 CYP51A1 APOC1 STAR COL5A2 JUP CAVIN2 OSBPL11 IGFBP5 FDFT1 SYNPO TM7SF2 CLDN11 SULF1 CA12 DHCR7 ARHGAP24 CDH11 TCF4 SNCA FGFBP1 UCHL1 SPON2 SELENOP
Column: 1479-5876-12-59-S2.xlsx-skov_genes-Gene_Name

Paper: PMC4132214
